Paper: PMC8920640
Source: Rummagene, which extracts columns of genes from supplementary tables. Genes are given as human symbols even where the study used another organism, and not in the table's order.

Column: ECAM2022-4797884.nxml--Unnamed_0
Caption: compound AA2. This chemical crystallized in the P 1 21/c 1 monoclinic space group. **Table 6**  Atomic coordinates and equivalent isotropic atomic displacement parameters (Å2) of compound AA2O1O2O3C7C3C5C1C2C8C6C4
Genes (6): C3, C4A, C5, C2, C6, C7
